Paper: PMC10245943
Gene lists read by software from the paper's tables and supplementary files (Rummagene). Names were converted to human gene symbols, whatever the organism studied; row order is not kept.

Column: nihpp-2023.05.24.542156v1.pdf-1-Gene_with
Genes (5): BTG1, PI16, NSG1, BCAT1, CAMKK2
